Gene lists read by software from the paper's tables and supplementary files (Rummagene). Names were converted to human gene symbols, whatever the organism studied; row order is not kept.

Genes (24): ABCC8 AIP AIRE CDC73 CDKN1B CYP21A2 FGF23 GH1 GHR GNAS HNF1A IGF1 IGF1R KCNJ11 MAX MEN1 PHEX PRKAR1A PROP1 PTPN11 RET TP53 TSHR VHL
Column: 13023_2020_Article_1420.nxml--Gene_Chromosomal_Region
Caption: workup in pediatric endocrinology, and increasingly also as part of adult endocrine diagnostics (Table **1**)  Genetic testing strategies available for selected endocrine disorders. The disorders are listed according to the main thematic groups of the ENDO-ERN, but there is of course an overlap between them. As it can be deduced from the different examples, the decision about the genetic testing strategies (*) are mainly based on the spectrum of molecular variants and the clinical findings; In disorders, in which NGS-based multigene panel is the most efficient diagnostic testing procedure, this method listed in bold face. However, the listed procedures only represent examples and/or suggestions, but might differ between different laboratories. For further description of methods see Table 2. The four types of molecular changes (**) which can be detected by molecular testing are indicated for the different diseases, but it should be noted that the majority of variants are SNVs. Mode of inheritances (***) are divers, even within the same gene and disorder. In case of autosomal dominant (AD) inheritance de-novo occurrence is frequentCNVsTP53AIREPRKAR1A#610475#614190CYP21A2CDC73#239200#146200#601198#145981#600740GNASFGF23PHEXPROP1AIPTSHRHNF1A#125851#1258506q24 (PLAG1)yesKCNJ11ABCC8MEN1RET#162300CDKN1BVHLMAXADAD, paternal inheritancePTPN1111p15.515q11.275–80%GH1#612781#173100#618157GHR#604271IGF1IGF1RSRY, AR,> 30 others45,X47,XXY

Paper: PMC7278165
